Paper: PMC5892394
Source: Rummagene, which extracts columns of genes from supplementary tables. Genes are given as human symbols even where the study used another organism, and not in the table's order.

Column: esx078.nxml--Gene
Caption: transcriptomes of Cochliopodium. Of the 11 meiosis-specific genes inventoried, 5 were detected in Cochliopodium (**Table 1**)  Meiosis gene inventory in 3 Cochliopodium speciesBouquet formationSAD1Cell cycle regulationCDC20Crossover regulationDMC1HOP1HOP2MER3MND1MSH4MSH5RED1ZIP1DNA damage sensing/responseMEC1/ATRMRE11RAD1/MEI9RAD17RAD23RAD24RAD50TEL1/ATMXRS2Double-strand break formationSPO11REC114Double-strand break repair (nonhomologous end joining)KU70KU80LIG4/DNL1XRCC4/LIF1Recombinational repairBRCA1BRCA2DNA2EXO1FEN1MLH1MLH2MLH3MMS4/EME1MPH1/FANCMMSH2MSH3MSH6MUS81PMS1RAD51RAD52RAD54RTEL1SAE2SGS1SLX1SLX4SMC5SMC6YEN1Sister chromatid cohesionPDS5RAD21REC8SCC3SMC1SMC2SMC3SMC4Total detected
Genes (31): MLH3 SMC3 BRCA1 XRCC5 RTEL1 MSH2 RAD50 SMC6 ATRX MSH6 BRCA2 RAD52 RAD51 SMC5 MUS81 SMC2 MSH3 RAD21 SMC4 EXO1 RAD17 DNA2 XRCC6 MRE11 SMC1A FEN1 SLX4 PMS1 MLH1 REC114 CDC20
